Source: Rummagene, which extracts columns of genes from supplementary tables. Genes are given as human symbols even where the study used another organism, and not in the table's order.

Genes (5): IL17A IL17B IL17C IL17D IL17F
Column: genes-13-01643.nxml--Cytokine
Caption: As discussed previously, and shown in **Table 1**  IL-17 cytokine family producing cells, targets, and effector moleculesIL-17AIL-17BIL-17CIL-17DIL-17E (IL-25)IL-17FIL-17A/F

Paper: PMC9498678
